Paper: PMC4748289
Gene lists read by software from the paper's tables and supplementary files (Rummagene). Names were converted to human gene symbols, whatever the organism studied; row order is not kept.

Column: srep20759.nxml--Gene
Caption: We combined the representative and specific genes to obtain a set of 13 genes (**Table 3**)  List of the top 13 upregulated and downregulated DEGs (P < 0.001) identified by HTS analysisACLF vs. CHBCYP19A1SEMA6BINHBADEFTIPAZU1DEFA4BCL2L15KYNUCD55ARHGAP24STX7BCRTBX21
Genes (12): ARHGAP24, AZU1, BCL2L15, BCR, CD55, CYP19A1, DEFA4, INHBA, KYNU, SEMA6B, STX7, TBX21
